Paper: PMC6110614
Gene lists read by software from the paper's tables and supplementary files (Rummagene). Names were converted to human gene symbols, whatever the organism studied; row order is not kept.

Column: v1.xml-Table_1-Gene_name
Genes (10): ADGRA2 ADGRB3 ADGRE2 ADGRF1 ADGRF5 ADORA1 EDNRA GCGR GPR87 MTNR1A

Column: v1.xml-Table_2-Gene
Genes (8): ADGRF1 CCR9 CMKLR2 GALR2 GPR183 LGR4 MCHR1 OXER1
